Paper: PMC7185313
Gene lists read by software from the paper's tables and supplementary files (Rummagene). Names were converted to human gene symbols, whatever the organism studied; row order is not kept.

Column: Supp_Table_S10.xlsx-Table_S10-Unnamed_3
Caption: putative active enhancers regulating pharmaceutically and HCC-related genes (highlighted in Supplementary Tables S9 and **S10**)  Supplemental data
Genes (27): ABCB11, ACOT12, ADH1A, ADH4, AHSG, AKR1D1, APOB, APOH, C8A, CYP8B1, F9, FGB, FGG, FMO3, GC, GNMT, GYS2, HAO1, HSD17B13, ITIH1, ITIH2, PZP, RBP4, SERPINC1, SLC27A5, SLC2A2, SLC38A4

Column: Supp_Table_S11.xlsx-Table_S11-Table_S11
Caption: that were expressed in snRNA-seq, and that had HiCap and proteomics signals (Fig. 1B; **Supplementary Table S11**)  Supplemental data
Genes (59): ABL1, ALK, BCHE, BCR, BRAF, BRCA1, BRCA2, CASR, CD274, CFTR, CYP1A2, CYP2B6, CYP2C19, CYP2C9, CYP2D6, CYP3A4, CYP3A5, DMD, DPYD, EGFR, ERBB2, ESR1, ESR2, F2, F5, FIP1L1, FLT3, G6PD, GALNS, HLA-A, HLA-B, HLA-DQA1, HLA-DRB1, HPRT1, IDH2, IFNL3, IL2RA, KIT, MS4A1, MYCN, NAGS, NPM1, NUDT15, PDGFRA, PDGFRB, PGR, PML, POLG, PROC, PROS1, RARA, RET, ROS1, SERPINC1, SLCO1B1, TPMT, TPP1, UGT1A1, VKORC1

Column: Supp_Table_S12.xlsx-Table_S12-Table_S12
Caption: for which we obtained also bulk HiCap and proteomics data (Figs. 1B and 4; **Supplementary Table S12**)  Supplemental data
Genes (103): A1BG, ABCB11, ACOT12, ADH1A, ADH4, AFM, AGXT, AHSG, AKR1D1, AMDHD1, ANGPTL3, APOA1, APOB, APOC1, APOC2, APOC3, APOC4, APOH, ASGR2, BAAT, C4BPB, C6, C8A, C8B, CA5A, CD5L, CFHR1, CFHR2, CFHR3, CFHR4, CNDP1, CPB2, CPN2, CPS1, CYP2C8, CYP2C9, CYP2E1, CYP3A4, CYP3A43, CYP4A22, CYP7A1, CYP8B1, F12, F13B, F2, F7, F9, FCN2, FGB, FGG, FMO3, GBP7, GC, GNMT, GYS2, HAO1, HGFAC, HPX, HRG, HSD17B13, IL27, INHBC, ITIH1, ITIH2, KLKB1, LEAP2, LECT2, LPA, OIT3, ORM1, PGLYRP2, PLGLB2, PON1, PZP, RBP4, RDH16, RTP3, SDS, SERPINA10, SERPINA4, SERPINA6, SERPINA7, SERPINC1, SERPIND1, SERPINF2, SLC10A1, SLC17A2, SLC22A1, SLC22A10, SLC22A25, SLC27A5, SLC2A2, SLC38A3, SLC38A4, SLC6A1, SLCO1B1, SPP2, TAT, TMPRSS6, TTC36, TTR, UROC1, VTN

Column: Supp_Table_S9.xlsx-Table_S9-Unnamed_3
Caption: 52 distal interactions with putative active enhancers regulating pharmaceutically and HCC-related genes (highlighted in **Supplementary Tables S9**)  Supplemental data
Genes (6): CYP2B6, DMD, DPYD, EGFR, SERPINC1, TPP1

Column: Supp_Table_S13.xlsx-Table_S13-Table_S13
Caption: mutation identified in the PanCancer Analysis of Whole Genomes consortium in 314 HCC cases (**Supplementary Table S13**)  Supplemental data
Genes (11): ABCB11, ACOT12, ADH1A, AHSG, APOB, C8A, HAO1, ITIH1, PZP, SLC2A2, SLC38A4

Column: Supp_Table_S5.xlsx-Table_S5-Table_S5
Caption: EPS2, LAMB1, IGFBP3, and DCN, and 868 (20.2%) inactive HSCs: PTPRN, UCHL1, and SPARCL1. **Supplementary Table S5**  Supplemental data
Genes (965): AAK1, AASS, ABCA1, ABCC4, ABI2, ACTB, ACTN4, ADAM22, ADAM23, ADAMTS1, ADAMTS12, ADAMTS13, ADAMTS2, ADAMTS9, ADAMTSL1, ADAMTSL2, ADAMTSL3, ADCY1, ADCY2, ADCY3, ADCY5, ADGRB3, ADGRD1, ADGRL2, ADGRL3, ADGRV1, ADH1B, ADRA1B, AFF1, AFF3, AGBL4, AGTR1, AHCYL2, AHI1, AHNAK, AK5, AKAP13, AKAP6, ALDOA, AMPH, ANK2, ANKRD26, ANKRD30BL, ANKRD6, ANKS1A, ANKS1B, ANO3, ANXA2, AP1S1, AP3B1, APBB2, APLP1, APOE, APOO, ARFGEF3, ARHGAP10, ARHGAP15, ARHGAP42, ARHGAP6, ARHGEF10, ARL6IP5, ARNT2, ARPP19, ARPP21, ARRB1, ASAP1, ASCC3, ASIC2, ATL1, ATP10A, ATP11A, ATP1A1, ATP1B1, ATP2B1, ATP2B2, ATP5IF1, ATP5MC1, ATP5MG, ATP5MJ, ATP6V0B, ATP6V1F, ATP6V1G1, ATP6V1H, ATP8A1, ATP8A2, ATRNL1, AXL, B4GALT1, BAALC, BACE2, BASP1, BBX, BCL11A, BCOR, BEX1, BEX2, BEX3, BEX4, BICC1, BNC2, BNIP3L, BRINP1, BRINP2, BTBD9, C1QTNF1, C1R, C1orf21, C2CD2, C2CD5, C7, CA10, CABP1, CACNA1A, CACNA1B, CACNA1C, CACNA1D, CACNA1E, CACNA2D3, CACNB2, CACNB4, CACNG3, CADM1, CADM2, CADPS, CALD1, CALM1, CALM3, CAMK1D, CAMK2A, CAMK2B, CAMK2D, CAMK2G, CAMK2N1, CAMTA1, CARMIL1, CATSPER2, CBLB, CBLN2, CC2D1A, CCBE1, CCDC102B, CCDC3, CCDC88A, CCK, CCPG1, CCSER1, CD99, CDH10, CDH12, CDH13, CDH18, CDH19, CDH8, CDH9, CDK8, CELF2, CELF4, CELF5, CEND1, CES4A, CFAP251, CFH, CFL1, CFLAR, CHCHD10, CHCHD2, CHCHD3, CHD1, CHIC2, CHL1, CHN1, CHRM3, CHST15, CHSY1, CHSY3, CISD1, CIT, CKB, CLIC4, CLMP, CLSTN1, CLU, CNKSR2, CNKSR3, CNTN1, CNTN3, CNTN5, CNTNAP2, CNTNAP3B, CNTNAP5, COBL, COL14A1, COL18A1, COL1A1, COL25A1, COL27A1, COL3A1, COL4A1, COL4A2, COL4A3, COL4A4, COL5A1, COL5A2, COL6A1, COL6A2, COL6A3, COLEC11, COX4I1, COX5B, COX7C, COXFA4, CPE, CPED1, CPNE4, CRACDL, CREB5, CREG2, CRISPLD2, CRTC3, CRYBG3, CSMD1, CSMD3, CSRNP3, CST3, CTNNA2, CTNND2, CUX1, CYCS, CYP7B1, CYTH3, DAAM1, DAAM2, DACH1, DCC, DCLK1, DCN, DDAH1, DDX24, DENND2A, DENND2B, DEPTOR, DGKB, DGKH, DGKI, DIAPH2, DIP2C, DKK3, DLC1, DLG2, DLGAP1, DLGAP2, DNAJC6, DNM1, DNM3, DOCK1, DOCK3, DPP10, DPP6, DPYSL3, DSCAM, DTNA, DYNC1I1, DYNLL1, DZIP3, ECE1, EDNRB, EFNA5, EGFR, EID1, EIF1, EIF1B, EIF4A2, ELAVL2, ELAVL4, ELF1, ELF2, ELMO1, ELN, EML4, EML6, ENC1, ENG, ENO2, ENOX1, ENOX2, ENTREP2, EPAS1, EPB41L3, EPB41L4A, EPHA3, EPHA4, EPHA6, EPS8, ERBB4, ERC2, ESRRG, ETFA, EVA1C, EVI5, EXT1, EZR, FAIM2, FAM171B, FANCC, FBLN5, FBN1, FBXL7, FBXW7, FCHSD2, FER, FEZ1, FGF12, FGF14, FGFR1, FGFR2, FHOD3, FIGN, FILIP1, FKBP5, FLNB, FLRT2, FLVCR2, FMN1, FMN2, FN1, FNDC3B, FOCAD, FOXN3, FOXO1, FOXO3, FRMD4A, FRMD5, FRMPD4, FRRS1L, FRY, FSTL1, FSTL4, FSTL5, FTH1, FTL, FUT9, FXYD7, FYRD1, FZD3, GAB1, GABBR2, GABRA1, GABRA2, GABRB1, GABRB2, GABRB3, GABRG2, GABRG3, GALNT13, GALNT17, GALNTL6, GAP43, GAPDH, GARNL3, GATA4, GATA6, GDAP1, GDI1, GGT5, GGT7, GLIS3, GLUL, GNAQ, GNAS, GNB5, GNG12, GOLGA8B, GOLPH3, GPC5, GPC6, GPHN, GPM6A, GPM6B, GPR158, GRB10, GRIA1, GRIA2, GRIA3, GRIA4, GRID2, GRIK1, GRIK2, GRIN1, GRIN2A, GRIN2B, GRIP1, GRK5, GRM1, GRM3, GRM5, GRM7, H2AZ1, HAND2, HCN1, HDAC9, HECW1, HEYL, HGF, HHIP, HIF3A, HINT1, HIP1, HMCN1, HMGB1, HMGN3, HNRNPDL, HOMER1, HOOK2, HOPX, HS3ST4, HS6ST3, HSP90AA1, HSP90AB1, HSPA8, HYCC1, ICA1, ICA1L, IDS, IFITM10, IGFBP3, IGFBP4, IGFBP7, IL1RAPL1, IL4R, IL6ST, INO80D, INPP4B, INTS6, IQCJ-SCHIP1, IRAK3, ISCU, ITGA1, ITGA9, ITM2B, JAKMIP2, KANK1, KANK2, KCNAB1, KCNB2, KCNC2, KCND2, KCNE4, KCNH1, KCNH7, KCNIP4, KCNJ3, KCNJ6, KCNK1, KCNMA1, KCNQ3, KCNQ5, KCTD16, KCTD8, KHDRBS2, KHDRBS3, KIAA0319, KIAA0930, KIAA1549L, KIF21A, KIF3A, KIF5C, KIRREL1, KIRREL3, KLHL29, KLHL32, KSR2, LAMA2, LAMB1, LAMC3, LDB2, LDHB, LDLRAD3, LDLRAD4, LGR6, LIFR, LIMCH1, LIMS1, LIN7A, LINGO1, LINGO2, LITAF, LMBRD1, LMO3, LMO4, LPAR1, LPP, LRFN5, LRMDA, LRP1B, LRP4, LRRC37A3, LRRC4C, LRRC7, LRRC8B, LRRFIP2, LRRTM3, LRRTM4, LSAMP, LTBP1, LTBP4, LY6H, MACF1, MACROD2, MAGI2, MAML2, MAP1A, MAP4, MAP7, MAPK10, MAPT, MARK1, MASP1, MAST4, MCF2L2, MCTP1, MDGA2, MDH1, MED12L, MED13L, MEF2C, MEIS1, MERTK, MGST1, MGST3, MITF, MLF2, MLIP, MMP16, MOB3B, MPHOSPH8, MPPED2, MRC2, MRTFA, MSRA, MSRB3, MT-ATP6, MT-CO1, MT-CO2, MT-CO3, MT-CYB, MT-ND1, MT-ND2, MT-ND4, MT2A, MTHFR, MTSS1, MTUS1, MTUS2, MYH9, MYO10, MYO1B, MYO1D, MYO9B, MYOF, MYT1L, N4BP2L2, NAALADL2, NALF1, NAMPT, NBEA, NBEAL1, NCAM1, NCAM2, NCKAP5, NCOA3, NCOR2, NDFIP1, NDST3, NEBL, NECAB1, NEDD4, NEDD4L, NEGR1, NEK7, NELL1, NELL2, NETO1, NEURL1B, NEXN, NFATC2, NFIA, NFIC, NGEF, NID1, NKAIN2, NLGN1, NMNAT2, NNMT, NOVA1, NPAS3, NQO2, NR1H4, NRCAM, NRG1, NRG3, NRGN, NRN1, NRP1, NRSN1, NRXN1, NRXN3, NSG2, NSMAF, NTF3, NTM, NTRK2, NXN, OLFM1, OLFM3, OPCML, OSBP2, OSBPL10, OSBPL6, OSMR, OXR1, P2RY14, PACS1, PAG1, PAK1, PAK3, PAK5, PAPPA, PAPSS1, PARD3, PARD3B, PARVA, PBX3, PCBP3, PCDH7, PCDH9, PCED1B, PCLO, PCNX2, PCSK1N, PCSK2, PCSK5, PDE10A, PDE3A, PDE3B, PDE4D, PDE4DIP, PDE5A, PDE8A, PDK4, PDLIM1, PDLIM3, PDLIM5, PDZD2, PEBP1, PELI2, PEX5L, PFDN5, PGAM1, PGP, PHACTR1, PHLDA1, PHLDB1, PHYHIPL, PICALM, PIN1, PITPNC1, PKM, PLA2G5, PLCE1, PLCXD3, PLD1, PLD3, PLEKHA6, PLEKHA7, PLPP1, PLXDC2, PLXNA4, PNISR, POU6F2, PPFIA2, PPIA, PPM1L, PPP1CB, PPP1R9A, PPP2R2B, PPP2R2C, PPP3CA, PREPL, PRICKLE1, PRKCB, PRKD1, PRKDC, PRKG1, PRLR, PRNP, PROCR, PRR16, PSAP, PSD3, PSMA1, PTEN, PTGIS, PTH1R, PTPN12, PTPN13, PTPRD, PTPRE, PTPRG, PTPRN2, PTPRR, PTPRT, PXDN, QSOX1, R3HDM1, RAB11A, RAB3A, RAB3C, RAI14, RALYL, RAP1GAP, RAPGEF4, RARB, RASAL2, RASGEF1B, RASGRF2, RBFOX1, RBFOX3, RBMS1, RBMS3, RBPMS, RFTN1, RFX2, RGS2, RGS6, RGS7, RHBDD2, RIC3, RIMS1, RIMS2, RIPOR3, RND3, RNF144A, RNF152, RNF180, RNF24, RNPC3, ROBO2, ROCK2, ROR2, RPL13A, RPL14, RPL15, RPL32, RPL7, RPS15, RPS6KA2, RPS6KC1, RRBP1, RSPO3, RTN1, RTN3, RTN4, RUNDC3B, RUNX1, RYR2, RYR3, SAMD12, SAMD4A, SAMHD1, SARAF, SATB2, SBF2, SCAI, SCG5, SCLT1, SCN1A, SCN2A, SCN3A, SCN7A, SCN8A, SEC24D, SEC31A, SELENOW, SEMA3C, SEMA5A, SERPINE1, SERPINI1, SFMBT2, SGIP1, SH3D19, SH3GL2, SH3GL3, SH3RF3, SHANK2, SHC3, SHISA9, SIMC1, SKP1, SLC17A7, SLC1A2, SLC1A3, SLC22A17, SLC24A2, SLC25A12, SLC26A3, SLC27A6, SLC35F1, SLC35F3, SLC38A2, SLC39A10, SLC44A5, SLC4A10, SLC8B1, SLC9A9, SLCO3A1, SMAD6, SMC5, SMG6, SMIM3, SNAP25, SNAP91, SNCA, SNCB, SND1, SNTG1, SNU13, SOD1, SORBS1, SORBS2, SORCS1, SORCS3, SOX6, SP100, SPARCL1, SPOCK3, SPON2, SPTBN4, SRGAP3, SRP14, SRPX2, SRRM3, SRRM4, SRSF5, SRSF7, ST3GAL1, ST3GAL4, ST6GALNAC5, ST8SIA5, STAG1, STAT3, STEAP4, STIM1, STK3, STMN1, STMN2, STMN4, STRBP, STX1A, STXBP1, STXBP5L, SUCLG2, SV2B, SVEP1, SYN2, SYN3, SYNPR, SYP, SYT1, SYT14, SYT16, TACC1, TAFA1, TAFA2, TAGLN3, TANC1, TANC2, TARBP1, TBL1X, TBX20, TCF12, TCF4, TCF7L1, TCIM, TEAD1, TENM2, TENM3, TENM4, TENT5A, TESPA1, TFPI, TGFBR3, THRB, THSD4, THY1, TIPARP, TLE1, TMA7, TMEFF2, TMEM108, TMEM132B, TMEM132D, TMEM178B, TMEM59L, TMSB10, TMSB4X, TNFRSF1B, TNIK, TNR, TNS1, TNS2, TNS3, TOX, TRIM2, TRIM56, TRIM9, TRPM3, TSC22D3, TSPAN5, TSPAN7, TTC14, TTC3, TTC7A, TTLL7, TUBA1A, TUBA1B, TUBB2A, TUBB6, UACA, UBB, UCHL1, UNC5D, UNC79, UNC80, UPF2, UQCRB, UST, UTRN, UTY, VCL, VDAC3, VIPR1, VSNL1, WDFY2, WDPCP, WDR17, WSB1, XKR4, XKR6, XYLT1, YWHAB, YWHAH, ZBTB16, ZBTB20, ZDHHC11, ZDHHC11B, ZFAND3, ZFHX3, ZFPM2, ZMAT4, ZNF385B, ZNF385D, ZNF407, ZNF704, ZNF804B, ZNF850

Column: Supp_Table_S1.xlsx-Table_S1-Unnamed_4
Caption: using the function FindAllMarkers from Seurat filtering on 0.1% FDR and 1.5 log-fold change (**Supplementary Table S1**)  Supplemental data
Genes (391): A1CF, A2M, ABCB11, ABCC2, ACSM2A, ACSM2B, ACSM3, ADAMTS2, ADAMTS9, ADARB2, ADGRB3, ADGRL3, ADH1B, ADRA1A, AFM, AGBL4, AGMO, AKAP12, ALB, ALDH1L1, ANK2, ANKRD44, ANKS1B, ANO3, ANO4, AOAH, AOX1, APLP1, APOB, APOD, ARG1, ARHGAP10, ARHGAP15, ARHGAP26, ASGR1, ASIC2, BAAT, BCAN, BCL11B, BCL2, BMP6, BRINP3, C10orf90, C3, C4BPA, C5, C6, C7, C9, CA10, CA2, CACNA1C, CADM2, CADPS, CALD1, CARD11, CBR1, CCBE1, CCK, CCND3, CD163, CD247, CD9, CD96, CDH19, CDH20, CDK18, CELF2, CERCAM, CFH, CFHR3, CHL1, CHN1, CHN2, CHST11, CHSY3, CKB, CLDN11, CLDND1, CLU, CMTM5, CNDP1, CNP, CNTN5, CNTNAP2, COL25A1, COL6A3, CP, CPB2, CPM, CPS1, CRISPLD2, CRP, CRYAB, CSMD1, CSMD3, CST3, CTNNA2, CTNNA3, CTNND2, CTSB, CUX2, CXCL2, CYP2B6, CYP2C8, CYP2C9, CYP3A4, CYP3A43, CYP3A5, DAAM2, DACH1, DAPK1, DCLK1, DLG2, DLGAP1, DNAJC6, DNASE1L3, DNER, DNM3, DOCK10, DOCK2, DPP10, DSCAM, ECHDC2, EDIL3, ELL2, ELN, ENPP2, ERBB4, ERC2, ERMN, ERRFI1, ETS1, F5, FA2H, FBXL7, FCHO2, FCHSD2, FEZ1, FGB, FGD2, FGF12, FGFR1, FGG, FGL1, FLT1, FMN1, FMNL2, FMO3, FMO5, FN1, FRMD4A, FRMD4B, FRMD5, FRMPD4, FTH1, FYB1, FYN, GABRB1, GPC6, GPHN, GPM6A, GPM6B, GPR37L1, GRIA2, GRID2, GRIK2, GRIN2A, GRK5, GRM3, GRM5, GRM7, HAMP, HCLS1, HGD, IGFBP7, IKZF1, IL1RAP, IL1RAPL1, INSIG1, INSR, IQCJ-SCHIP1, ITM2C, KCND2, KCNH8, KCNIP4, KCNQ5, KHDRBS2, KLK6, LAMA2, LAMB1, LAMP2, LBP, LDB2, LEAP2, LHFPL3, LIFR, LIPA, LPIN2, LRP1B, LRRC4C, LRRTM4, LSAMP, LUZP2, LYN, MACF1, MAG, MAGI2, MAL, MAML2, MAPK10, MARCKS, MARCKSL1, MAT1A, MBP, MCTP2, MDGA2, MEGF11, MERTK, MMP16, MOBP, MOG, MPPED2, MRO, MSR1, MT2A, MT3, MTSS1, MYO1B, MYO1F, NALF1, NAMPT, NCAM2, NEGR1, NKAIN2, NLGN1, NOSTRIN, NOVA1, NREP, NRG3, NRXN1, NRXN3, NTM, NTRK2, NXPH1, OPALIN, OPCML, P4HA1, PARP8, PCCA, PCDH15, PCDH9, PCK1, PCSK6, PDE1C, PDE4B, PDE4D, PDGFD, PEX5L, PHACTR1, PID1, PIK3R5, PIP4K2A, PITPNC1, PLA2G5, PLCL1, PLCXD3, PLEKHG1, PLEKHH1, PLEKHH2, PLG, PLLP, PLP1, PLPP4, PLXDC2, PMP22, POLR2F, PPFIBP1, PPP1R14A, PPP2R2B, PRKCH, PRKG1, PTGDS, PTN, PTP4A1, PTPRB, PTPRC, PTPRD, PTPRZ1, PYHIN1, QDPR, QKI, RAB20, RAB31, RALYL, RAPGEF5, RBFOX1, RBMS3, RELN, RFTN2, RGL1, RGS7, RHOH, RIMS2, RIPOR3, RNASE1, RNF144B, RNF220, ROBO2, RTN1, RUNX1, RUNX3, RYR2, S100B, SAMD3, SASH1, SAT1, SCD5, SCN1A, SCN7A, SCP2, SCRG1, SEMA5A, SERPINE2, SFMBT2, SH3GL3, SH3RF3, SHANK3, SIGLEC1, SKAP1, SLAIN1, SLC1A2, SLC1A3, SLC24A2, SLC39A14, SLC44A1, SLC5A11, SLC8A1, SLC8B1, SLC9A9, SLCO1A2, SLFN12L, SMAP2, SNAP25, SNTG1, SORBS2, SPARCL1, SPOCK3, SPP1, SRGAP2, ST18, ST6GALNAC3, STAB1, STARD13, STK10, STXBP5L, SULT2A1, SVEP1, SYT1, SYTL3, TACC1, TAT, TBCB, TBXAS1, TCF4, TDO2, TENM2, THEMIS, TIMP4, TMEFF2, TMEM144, TMEM165, TMTC2, TNR, TOX, TRIM2, TSC22D4, TSPAN7, TTLL7, TUBA1A, TUBA1B, TXK, UGT8, VCAN, VSNL1, WWTR1, XYLT1, YES1, ZBTB20, ZFPM2, ZNF536
